Paper: PMC7253645
Source: Rummagene, which extracts columns of genes from supplementary tables. Genes are given as human symbols even where the study used another organism, and not in the table's order.

Column: DataSheet_2.xls-ANOVA_results-feature
Caption: The optimized parameters are supplied in **Supplementary Table 4**  Click here for additional data file
Genes (256): IKBKE, SLC25A13, LAP3, DHDDS, MINDY1, SPP1, TOPBP1, ABHD6, MELK, MIF, PCM1, PPP2R3C, EGF, CHERP, PPIC, TXNRD1, CXCR4, CYB561, HK1, CCND3, PSRC1, PRKACA, PPP1R13B, SQOR, SUV39H1, ID2, SLC35A1, CCDC92, PCMT1, TESK1, BMP4, BTK, GABPB1, TCEAL4, ICMT, EPN2, EDN1, GNB5, ALDOA, SLC75A1, KIF5C, RALB, PRR15L, BIRC2, ELAVL1, HERPUD1, CDK7, NFKBIB, POLR1C, NCK2, PRR7, VTN, WASHC4, NFATC4, PYGL, E2F2, GTPBP8, ETV1, BACE2, NUCB2, RPS5, ECH1, TIMELESS, NFATC3, EPHB2, STUB1, MTF2, YKT6, GFOD1, KCTD5, IFRD2, MRPS16, RUVBL1, PAF1, SNCA, FOS, SYK, AARS1, POLB, ORC1, FPGS, TIAM1, MBOAT7, EDEM1, TLR4, CDCA4, ZDHHC6, CDK2, NUP133, CDK4, NCAPD2, APOE, CD320, GPER1, PPIE, ELP1, TJP1, DPH2, TIPARP, IFNAR1, H2BC21, ETFB, PTPN6, JUN, ARNT2, MEF2C, BAD, SFN, PCBD1, ISOC1, SH3BP5, SUPV3L1, GTF2A2, TRAP1, PSME1, CHMP4A, PCK2, TXLNA, IGSF3, FGFR4, CIRBP, RELB, KIF2C, LBR, CCNB2, CCNA2, ANO10, POLD4, GAPDH, SORBS3, BCL7B, FZD1, GFPT1, MAPK9, RFC2, DNAJC15, KLHDC2, CCNA1, IPO13, MCUR1, CCNF, GAA, PLOD3, TARBP1, CDKN2A, FYN, SCP2, PSMB10, CASP7, SKIC8, CASP3, EIF4G1, LPAR2, CTSD, PHKG2, PPOX, HMGCS1, ZNF586, GATA3, HEATR1, COQ8A, MRPL12, GALE, CXCL2, ADRB2, UBE2C, NPC1, ZMIZ1, VPS28, SCAND1, CD101, IER3, MAMLD1, LPGAT1, PPP2R5A, ACKR5, ASAH1, PSMD4, C2CD5, ITFG1, POLR2I, PTPN1, PARP2, TERT, TOMM70, LRP10, TXNDC9, BLVRA, TBC1D31, COL4A1, USP7, FBXL12, METRN, FIS1, FAIM, RPA1, CX3CR1, HTRA1, MYC, NNT, IDE, PSIP1, NFE2L2, RBKS, MCOLN1, TRAK2, STAMBP, DECR1, PLA2G15, ZFP36, ABCB6, RGS2, HS2ST1, HAT1, IGF1R, ANXA7, HSPA8, MAP3K4, SPR, RPL39L, DENND2D, MPC2, IARS2, ACLY, EVL, TSEN2, WIPF2, PLK1, RNPS1, TATDN2, THAP11, INPP1, ARHGAP1, LSR, WFS1, TEX10, NIPSNAP1, PIK3C2B, ARPP19, NR3C1, AURKA, NUDCD3, PTPRK, GADD45B, HSPD1, H2BC12, SRI, MALT1, HSPA1A, POP4, PSME2, IL1B, SLC11A2, STX1A, VPS72, RPA3

Column: DataSheet_1.docx-1-Gene_Symbol
Caption: and signs and symptoms', indicating a high prevalence across cardiotoxicity forms and drug classes (**Supplementary Table 1**)  Click here for additional data file
Genes (9): MAMLD1, IER3, LPGAT1, HMGCS1, GATA3, IGF1R, SH3BP5, NUCB2, DECR1
